Paper: PMC9474308
Gene lists read by software from the paper's tables and supplementary files (Rummagene). Names were converted to human gene symbols, whatever the organism studied; row order is not kept.

Column: mmc1.xlsx-2-Table_S2_The_marker_genes_used_in_clustering_stroma_cells
Caption: Supplementary data 1
Genes (7): ACTA2, ACTG2, MMP1, MMP3, MYH11, MYLK, TAGLN

Column: mmc1.xlsx-2-Unnamed_1
Caption: Supplementary data 1
Genes (11): ANGPT2, COL18A1, COL4A1, COL4A2, EGFL6, LAMA4, NID1, NOTCH3, RASL12, RGS5, RRAS

Column: mmc1.xlsx-2-Unnamed_3
Caption: Supplementary data 1
Genes (130): ACACB, ACSM5, ADAMTS5, ADRB1, AGTR1, AKR1C4, ANKRD31, AQP7, ARHGAP6, ASPA, ATOH8, ATP1A2, ATP8B4, BMP5, C1QTNF7, CA3, CAB39L, CADM3, CAVIN2, CCDC69, CD14, CD34, CD36, CDH6, CDHR3, CDHR4, CHRDL1, CIDEC, CLEC3B, COL21A1, COX4I2, CTSG, CYP21A2, CYP3A5, CYP4B1, CYP4F12, CYP4X1, DACT2, DGAT2, DGKB, DNASE1L3, DPY19L2, EBF2, EBF3, ECM2, ESAM, F10, FAM162B, FAM180B, FAM241A, FBLN5, FHL5, FNDC5, FRMPD1, FZD4, G0S2, GDF10, GHR, GPD1, HBA1, HBA2, HBB, HBD, HIGD1B, HRCT1, IL33, KANK3, KCNA2, KCNAB1, KLF2, KRT222, LIFR, LMO3, LRAT, LRP1B, MLXIPL, NEGR1, NOVA1, NPR1, NPY1R, NTN1, NTN4, PCOLCE2, PGM5, PID1, PLIN1, PLIN4, PPARG, PPP1R1A, PRG2, PXDNL, REEP1, RET, S1PR1, SCARA5, SCARF1, SCN4A, SCN4B, SEC14L5, SEMA6C, SERINC4, SGCA, SH2D1A, SLC16A12, SLC19A3, SLC1A2, SLC2A4, SLC7A4, SLC8A1, SMOC1, SPAG17, SPRR2F, STEAP4, TCF7L1, TEF, TNMD, TNNT3, TNXB, TPSAB1, TPSB2, TRHDE, VIPR1, VIT, VSIG10L, VWF, WDR17, WNT11, ZDHHC11, ZNF304, ZNF839

Column: mmc1.xlsx-2-Unnamed_4
Caption: Supplementary data 1
Genes (42): ADAM12, ASPN, CCDC80, CCN2, CILP, CILP2, CNN1, COL10A1, COL11A1, COL14A1, COL3A1, COL6A3, COL8A1, COMP, CPXM1, CREB3L1, EGF, ELN, FBN1, FIBIN, FNDC1, GRP, GXYLT2, HGF, ISLR, ITGBL1, LOXL1, LRRC15, LRRC17, MATN3, MMP23B, NBL1, OLFML2B, P3H1, P3H4, P4HA3, PLPP4, SEPTIN11, SFRP2, SPON1, SULF1, THY1

Column: mmc1.xlsx-2-Unnamed_5
Caption: Supplementary data 1
Genes (26): ADH1B, C16orf89, C7, CCL2, CCN5, CHRDL1, CXCL12, CXCL3, CYGB, DCN, FBLN5, FGF7, FXYD1, GDF10, HSPB6, IL6, OGN, PAMR1, PI16, PLA2G2A, PLAC9, PTX3, RSPO3, SLIT3, TNXB, ZBTB16

Column: mmc1.xlsx-2-Unnamed_6
Caption: Supplementary data 1
Genes (32): C7, CAPN6, CCL2, CCL8, CEBPA, COLEC12, CXCL12, CYGB, DLK1, F10, FBLN5, FMO2, FXYD1, GADD45G, GMFG, IL6, ITM2A, KDM6B, LAMC3, LSP1, NR2F1, PDGFD, PID1, PLPP3, PTGS2, SCARA5, SNAI1, TAC1, TNFRSF10D, VCAM1, VEGFD, ZBTB16

Column: mmc1.xlsx-2-Unnamed_7
Caption: Supplementary data 1
Genes (28): CILP, COL10A1, COL3A1, COL6A3, COMP, CST1, CST2, EDNRA, ELN, GGT5, HES4, HTRA3, ID4, INAFM1, LAMP5, LOXL1, LRRC17, NKD2, OLFM2, OLFML2B, SEPTIN11, TGFB1, TGFB3, THBS4, THY1, TMEM204, TNFAIP6, TNN

Column: mmc1.xlsx-2-Unnamed_8
Caption: Supplementary data 1
Genes (34): ASPN, CCDC80, CCN5, CILP, CILP2, COL11A1, COL14A1, COL3A1, COL8A1, COMP, CPXM2, DCN, DPT, ELN, FBLN2, FIBIN, GAS1, GRP, ID4, IGF1, IGF2, ITGBL1, KERA, MMP23B, NEXN, OGN, OMD, PDGFRL, PTGER3, RARRES2, SFRP2, SFRP4, SMOC2, TMEM119

Column: mmc1.xlsx-2-Unnamed_9
Caption: Supplementary data 1
Genes (22): ABI3BP, C7, CCL19, CCL2, CCL8, COLEC12, CXCL10, CXCL11, CXCL13, CXCL3, CXCL9, CYP1B1, CYP7B1, EGFLAM, EMILIN1, F10, GGT5, IL34, PLXDC1, RBP5, TNFRSF4, VCAM1

Column: mmc1.xlsx-3-Unnamed_1
Caption: Supplementary data 1
Genes (19): C1QC, CD14, CD1C, CD4, CD8A, CLEC9A, FCGR3A, FCN1, FN1, GPNMB, IL1B, INHBA, ISG15, KLRD1, LAMP3, LILRA4, NLRP3, PLTP, SPP1

Column: mmc1.xlsx-3-Unnamed_2
Caption: Supplementary data 1
Genes (19): C1QA, CCR7, CD8B, CX3CR1, CXCL11, CXCR5, CXCR6, EREG, FCER1A, FCGR3A, FLT3, FOXP3, GZMB, IL1RN, KLRC1, LST1, MARCO, S100A9, SELENOP

Column: mmc1.xlsx-3-Unnamed_3
Caption: Supplementary data 1
Genes (19): APOBEC3A, APOE, CCL4, CCR7, CD68, CX3CR1, CXCR3, FCGR3A, FGFBP2, FSCN1, IDO1, IL1B, IL3RA, IL7R, LILRB2, PDCD1, S100A8, SELL, TIMP1

Column: mmc1.xlsx-3-Unnamed_4
Caption: Supplementary data 1
Genes (10): CCL20, CD27, CD52, CD59, CSF3R, FBP1, FGFBP2, GBP1, HAVCR2, LEF1

Column: mmc1.xlsx-3-Unnamed_5
Caption: Supplementary data 1
Genes (7): A2M, CTLA4, GBP4, IL1RN, S100A12, SPN, TCF7
